Source: Rummagene, which extracts columns of genes from supplementary tables. Genes are given as human symbols even where the study used another organism, and not in the table's order.

Genes (32): CRY1, FGFBP2, GPSM1, CHAF1A, BEX4, PABIR2, MYB, ARHGEF25, PPP1R3E, LRRC14B, XRCC2, CDC45, RPRML, SOX12, FZD3, SLC2A13, SMC1A, TERF1, FRMD5, CDT1, ZNF486, LMTK1, MCM10, EXO1, CLSPN, BRIP1, POLA2, ZNF678, AMIGO1, DTL, PIGC, ARHGEF10
Column: CAS-108-612-s002.xlsx-Table_S2-Table_S2_Down-regualted_genes_by_the_knockdown_of_FRMD5
Caption: either downregulated or upregulated, respectively, by FRMD5 siRNA as well as β‐catenin siRNA (Tables **S2**)  Table S2. Downregualted genes by the knockdown of FRMD5  Click here for additional data file

Genes (29): GAPDH, CAMP, LGR5, MOSPD1, SDR16C5, MCM10, CDCA7L, LEFTY1, MYB, POLA2, DTL, FRMD5, ANGPTL4, DPYSL3, PHLDB2, PIGC, MTBP, SNTB1, CDT1, OXR1, CNTN1, RPRML, MSI2, JPH1, LURAP1L, KRT80, TERF1, PDE4D, GRM8
Column: CAS-108-612-s001.xlsx-Table_S1-Table_S1_Primers_for_real-time_qPCR
Caption: Santa Clara, CA, USA according to the manufacturer's protocol. In addition, microarray data of L**S1**  Table S1. Primers for real‐time qPCR  Click here for additional data file

Genes (47): TCHH, KRT80, CCNI2, ATOSB, CNTN1, SLC46A3, RASAL2, AKR1B10, ANK2, EGLN3, DAPP1, SCEL, CCRL2, TMSB4X, PLAU, CAMP, MKNK2, PNRC1, LAMA3, BMF, PPP1R1B, PLXDC1, C2, AKR1B15, POFUT1, FTL, MAP6, GRM8, SDR16C5, MICOS10, RAB19, CCDC85A, LRRC66, LURAP1L, ANGPTL4, SLC35D1, LEFTY1, WNT7A, CFAP70, TSPAN8, GALNT9, WNT7B, AQP3, CALHM3, NEK10, KRT86, FBXW10B
Column: CAS-108-612-s003.xlsx-Table_S3-Table_S3_Up-regualted_genes_by_the_knockdown_of_FRMD5
Caption: or upregulated, respectively, by FRMD5 siRNA as well as β‐catenin siRNA (Tables S2 and **S3**)  Table S3. Upregualted genes by the knockdown of FRMD5  Click here for additional data file

Paper: PMC5406541
